Source: Rummagene, which extracts columns of genes from supplementary tables. Genes are given as human symbols even where the study used another organism, and not in the table's order.

Genes (80): AKT1 AKT2 AKT3 ALK AXL EGFR EPHA1 EPHA10 EPHA2 EPHA3 EPHA4 EPHA5 EPHA6 EPHA7 EPHA8 EPHB1 EPHB2 EPHB3 EPHB4 EPHB6 ERBB2 ERBB3 ERBB4 FGFR1 FGFR2 FGFR3 FGFR4 FLT1 FLT3 FLT4 HRAS IGF1R INSR KIT KRAS MAGI1 MAGI2 MAGI3 MERTK MET NRAS PDGFRA PDGFRB PDK1 PDK2 PHLPP1 PHLPP2 PIK3CA PIK3CB PIK3CD PIK3CG PIK3R1 PIK3R2 PIK3R3 PIK3R4 PIK3R5 PIK3R6 PIP4K2A PIP4K2B PIP4K2C PIP5K1A PIP5K1B PIP5K1C PREX1 PREX2 PTEN RET RPS6 RPS6KA1 RPS6KA2 RPS6KA3 RPS6KA4 RPS6KA5 RPS6KA6 RPS6KB1 RPS6KB2 RPS6KC1 TSC1 TSC2 TYRO3
Column: NIHMS621397-supplement-4.xlsx-all_tumors-Unnamed_0

Genes (1220): A4GALT AARS1 ABAT ABCE1 ABCF1 ABCF2 ACAA2 ACACA ACADVL ACAT2 ACLY ACO1 ACO2 ACSL3 ACTA2 ACTBL2 ACTL6A ACTN1 ACTN4 ACTR1A ACTR2 ACTR3 ADH5 ADK AGA AGTPBP1 AHCY AHNAK AHSA1 AIFM1 AIMP1 AIMP2 AIP AK2 AKAP12 ALDH18A1 ALDH7A1 ALDOA ALDOC ALYREF ANK1 ANP32A ANP32B ANP32E ANXA2 ANXA4 ANXA5 ANXA6 AP1B1 AP1G1 AP1M2 AP2A1 AP2B1 APEX1 APOC4 APRT AQP8 ARCN1 ARF1 ARF3 ARF4 ARF5 ARHGAP1 ARHGAP19 ARHGDIA ARIH1 ARMCX5 ARPC1B ARPC2 ASCC2 ASCL1 ASNS ASS1 ATIC ATL3 ATOX1 ATP1A1 ATP2A2 ATP2A3 ATP5F1A ATP5F1B ATP5F1C ATP5ME ATP5PB ATP5PO ATP6V1A ATP6V1B2 ATP6V1H ATPAF2 ATXN2L BAG3 BAG6 BANF1 BASP1 BCAT2 BCCIP BCL2L2 BCLAF1 BLVRA BLVRB BOLA2B BOP1 BRF1 BRIP1 BTF3 BTRC BZW1 C1QBP C8B CA5B CACYBP CAD CALM1 CALM3 CALR CAMK2A CAND1 CANX CAP1 CAPN1 CAPRIN1 CAPZA1 CAPZA2 CAPZB CARD8 CASP3 CBR1 CBX1 CBX3 CBX5 CCAR2 CCDC47 CCDC78 CCT2 CCT3 CCT4 CCT5 CCT6A CCT7 CCT8 CD274 CD5L CD74 CDC34 CDC50A CDC5L CDIPT CDK14 CDK5R1 CDNF CERT1 CFL1 CFL2 CHD4 CHN1 CIAO1 CIB2 CKAP5 CKMT1B CLCF1 CLEC7A CLIC1 CLIC5 CLPTM1 CLTA CLTC CLTCL1 CMBL CMPK1 CNDP2 CNIH1 CNOT1 COL1A1 COMMD9 COMT COPA COPB1 COPB2 COPE COPG1 COPG2 COQ5 CORO1B COX20 COX4I1 COX5A COX5B CPNE3 CPT1A CRABP2 CRX CRYZ CRYZL1 CS CSDE1 CSE1L CSNK1A1 CSNK2A1 CSRP1 CSTB CTBP2 CTNNA1 CTNNA2 CTNNB1 CTNND1 CTPS1 CTPS2 CTSA CTSD CTTN CUL1 CUL4A CUTA CYC1 CYFIP1 CYP3A5 DARS1 DARS2 DBI DCPH1 DCTN1 DCTPP1 DCXR DDB1 DDOST DDX1 DDX18 DDX19A DDX21 DDX25 DDX39A DDX3X DDX42 DDX46 DDX5 DDX6 DECR1 DHCR24 DHCR7 DHRS2 DHX15 DHX29 DHX9 DIAPH1 DIRAS3 DLD DLST DMAC1 DNAAF5 DNAJA2 DNAJA3 DNAJB6 DNAJC3 DNM2 DNPEP DNPH1 DPP3 DPYSL2 DSN1 DSP DSTN DTNA DUT DYNC1H1 DYNC1LI2 ECE1 ECH1 ECHS1 ECPAS EDARADD EDC4 EEF1A1 EEF1A2 EEF1B2 EEF1D EEF1G EEF2 EFTUD2 EHD1 EHD4 EIF1 EIF1AX EIF2A EIF2AK2 EIF2S1 EIF3A EIF3B EIF3CL EIF3D EIF3E EIF3F EIF3H EIF3I EIF3L EIF3M EIF4A1 EIF4A2 EIF4A3 EIF4B EIF4G1 EIF4G2 EIF4H EIF5 EIF5A EIF5B ELAC2 ELMOD2 ELN EMC1 ENO1 ENO2 EPCAM EPPK1 EPRS1 ERP29 ESD ESYT1 ESYT2 ETF1 ETFA ETFB EZR FAF2 FAM120A FANCE FANCI FARSA FARSB FASN FASTKD4 FBL FBP1 FDPS FEN1 FGF23 FH FHL1 FHL2 FIS1 FKBP3 FKBP4 FLII FLNA FLNB FLNC FMO2 FOSB FUBP1 FUBP3 FUS G3BP1 G3BP2 G6PD GAA GALK1 GANAB GAPDH GARNL3 GART GATD3 GC GCN1 GDI1 GDI2 GEMIN5 GET3 GFM1 GFPT1 GGCT GIN1 GIPC1 GLG1 GLO1 GLOD4 GLRA2 GLRX3 GLS GLUD1 GMPS GNAI2 GNAI3 GNAS GNAZ GNB1 GNB2 GNPNAT1 GOT1 GOT2 GPC3 GPD1L GPI GPM6B GSPT1 GSPT2 GSR GSTK1 GSTM3 GSTM4 GSTO1 GSTO2 GSTZ1 GTF2I GTF3C1 GTPBP4 H1-2 H1-3 H1-4 H1-5 H2AC19 H2AC20 H2AC21 H2AC7 H2AX H2AZ1 H2AZ2 H2BC11 H2BC14 H2BC17 H2BC21 H2BC3 H3-3A H3-3B H3C10 H3C12 H3C13 H4C11 H4C16 HADH HADHA HADHB HARS1 HAX1 HCFC1 HDAC2 HDGF HDHD2 HEATR1 HEATR6 HGD HINT1 HK2 HLA-B HMGB1 HMGB2 HMGB3 HMGCS1 HNMT HNRNPA0 HNRNPA1 HNRNPA2B1 HNRNPA3 HNRNPAB HNRNPCL1 HNRNPD HNRNPDL HNRNPF HNRNPH1 HNRNPH2 HNRNPH3 HNRNPK HNRNPL HNRNPM HNRNPR HNRNPUL1 HP1BP3 HPRT1 HRAS HSD17B1 HSD17B10 HSD17B4 HSP90AA1 HSP90AB1 HSP90B1 HSPA1A HSPA1B HSPA1L HSPA2 HSPA4 HSPA4L HSPA5 HSPA6 HSPA8 HSPA9 HSPB1 HSPB9 HSPBP1 HSPD1 HSPE1 HSPH1 HTT HUWE1 HYOU1 IARS1 IDE IDH1 IDH2 IDI1 IGSF3 IKZF2 IL15RA IL20RB IL36RN ILF2 ILF3 ILKAP IMMT IMPDH2 INF2 IPO11 IPO4 IPO5 IPO7 IPO9 IQGAP1 ISG15 ISOC1 ISOC2 ITGA2 JKAMP JPT1 JUP KARS1 KAT8 KBTBD4 KDM1A KHDRBS1 KHSRP KIF21A KIF5B KIR2DS4 KNG1 KPNA2 KPNA6 KPNB1 KRT1 KRT15 KRT16 KRT17 KRT18 KRT19 KRT7 KRT8 KRT80 KTN1 KYNU LAD1 LAP3 LARP1 LARS1 LBR LCP1 LDHA LDLRAD3 LEF1 LGALS1 LHFPL6 LIF LMAN2 LMNA LMNB1 LONP1 LPL LRATD2 LRCH1 LRPPRC LRRC39 LRRC59 LTA4H MACROH2A1 MAOA MAP4 MAPK1IP1L MAPK3 MAT2A MATR3 MAVS MAX MC1R MCCC2 MCFD2 MCM2 MCM3 MCM5 MCM6 MCM7 MCMDC2 MCTS1 MCU MDH1 MDH2 ME1 MED29 METAP1 METAP2 MIF MKI67 MKKS MLF1 MME MMS19 MOGS MPZL2 MRTFB MSH2 MSH6 MT-ATP6 MTCH2 MTG2 MTHFD1 MTHFD1L MYBBP1A MYH10 MYH14 MYH9 MYL6 MYNN MYO1B MYO1C MYO1H MYO6 MYOF NAA10 NAA15 NACA NAGK NAMPT NANP NAP1L1 NAP1L4 NAPA NARS1 NASP NAT10 NAXE NCAPD2 NCBP1 NCKAP1 NDUFA8 NDUFS1 NDUFS3 NFIC NHERF1 NIT2 NME1 NME1-NME2 NMT1 NNT NOL3 NOLC1 NOMO2 NONO NOP56 NOP58 NPEPPS NPLOC4 NPM1 NQO1 NR2F2 NRAS NSF NSL1 NSUN2 NT5DC1 NUCLEOLIN NUDCD1 NUDT21 NUDT5 NUMA1 NUP153 NUP155 NUP160 NUP205 NUP210 OAT OCIAD2 OGA OGDH OLA1 OPA1 OTUB1 OTX1 OXCT1 P4HB PA2G4 PABPC1 PABPC3 PABPC4 PAFAH1B2 PAICS PARK7 PARP1 PAX1 PC PCBP1 PCBP2 PCDHB7 PCGF5 PCK2 PCMT1 PCNA PCYOX1 PDCD4 PDCD6IP PDIA3 PDIA4 PDIA6 PDP1 PDS5A PDS5B PDZRN3 PEBP1 PELP1 PEX19 PEX5 PFAS PFDN5 PFKL PFKP PFN1 PFN2 PGAM1 PGAM4 PGD PGK1 PGK2 PGLS PGP PHB1 PHB2 PHF10 PHGDH PIN1 PIPOX PITX2 PKIB PKM PKP3 PLEC PLEKHA8 PLEKHB2 PLEKHG4B PLIN3 PLS3 PMPCA PNMA1 PNPO POLD3 POLR2B POLR3A POR POTEE POTEF PPA1 PPA2 PPIA PPIB PPIL4 PPM1K PPP1CA PPP1CB PPP2CA PPP2R1A PPP2R1B PPP2R3C PPP6R3 PPT1 PRDX1 PRDX2 PRDX3 PRDX4 PRDX5 PRDX6 PREP PREX1 PRF1 PRKCH PRKCSH PRKDC PRMT1 PRMT5 PRPF19 PRPF8 PRRT2 PSMA1 PSMA2 PSMA3 PSMA4 PSMA5 PSMA6 PSMA7 PSMB2 PSMB3 PSMB4 PSMB5 PSMB6 PSMC1 PSMC2 PSMC3 PSMC4 PSMC5 PSMC6 PSMD1 PSMD11 PSMD12 PSMD13 PSMD14 PSMD2 PSMD3 PSMD5 PSMD6 PSMD7 PSMD8 PSMD9 PSME1 PSME2 PSME3 PSPC1 PTBP1 PTGES3 PTGR1 PTMA PTPA PTPN18 PTPN3 PTPN7 PTRH2 PUF60 PUS7 PXMP4 PYCARD PYCR1 PYCR2 PYGB RAB10 RAB11A RAB14 RAB1A RAB1B RAB2A RAB35 RAB5A RAB5C RAB7A RAB9A RABIF RAC1 RACK1 RAD23B RAN RANBP1 RANBP2 RANBP3 RANGAP1 RAP1B RARS1 RB1CC1 RBBP4 RBBP7 RBM14 RBM3 RBM39 RBMX RCC1 RCC2 RDX RECQL REEP5 RET RFC4 RFX4 RGL1 RHD RHOA RHOC RHOT2 RIMKLB RMDN1 RNF2 RNH1 RNPEP RPA1 RPA2 RPL10 RPL10A RPL11 RPL12 RPL13 RPL15 RPL17 RPL18A RPL21 RPL22 RPL23 RPL23A RPL24 RPL26L1 RPL27 RPL27A RPL28 RPL3 RPL30 RPL31 RPL36A RPL38 RPL4 RPL5 RPL6 RPL7 RPL7A RPL9 RPLP0 RPLP2 RPN1 RPN2 RPS10 RPS11 RPS12 RPS13 RPS14 RPS15 RPS15A RPS16 RPS17 RPS18 RPS19 RPS2 RPS20 RPS23 RPS24 RPS27A RPS3 RPS3A RPS4X RPS5 RPS6 RPS7 RPS9 RPSA RRBP1 RRM1 RRM2 RRP12 RSL1D1 RTCB RTN3 RTRAF RUFY1 RUVBL1 RUVBL2 RWDD1 S100A11 S100A14 S100A16 S100A4 SAE1 SAP30BP SAR1A SAR1B SCFD1 SDHA SEC11A SEC16A SEC23A SEC31A SERBP1 SERINC1 SERPINB6 SERPINH1 SERTAD1 SET SETD3 SETD4 SF3A1 SF3B1 SF3B2 SF3B3 SF3B4 SFN SFPQ SFXN1 SGPP1 SHMT1 SHMT2 SKAP2 SKIC8 SKP1 SLA2 SLC12A2 SLC1A3 SLC1A5 SLC25A1 SLC25A10 SLC25A11 SLC25A13 SLC25A24 SLC25A3 SLC25A5 SLC25A6 SLC2A6 SLC3A2 SLC7A5 SMARCA2 SMARCA4 SMARCA5 SMARCC1 SMARCC2 SMARCE1 SMC2 SMC3 SMC4 SMOC1 SMPDL3B SMS SND1 SNRNP200 SNRPA1 SNRPB SNRPD1 SNRPD2 SNRPE SNX13 SNX6 SOD1 SORD SPATA31G1 SPRR3 SPTAN1 SPTBN1 SPTBN2 SRA1 SRM SRP68 SRP72 SRPRB SRRM2 SRSF1 SRSF2 SRSF7 SSB SSBP1 SSBP2 SSRP1 ST6GAL1 STAP1 STARD10 STAT1 STIP1 STMN1 STOML2 STRAP STUB1 STX16 STX3 STX5 STX6 SUCLG1 SUMF2 SUPT16H SUPT5H SUPT6H SURF4 SUV39H1 SYNCRIP TACO1 TAF6L TAGLN2 TALDO1 TANGO2 TARDBP TARS1 TARS2 TBC1D25 TBCA TBCD TCF7L2 TCOF1 TCP1 TFRC TGFA THAP12 THRSP TIAL1 TKFC TKT TLE1 TLE3 TLN1 TM7SF3 TMCC2 TMCO1 TMED10 TMED2 TMED3 TMEM106A TMEM185A TMEM230 TMEM258 TMEM39B TMEM43 TMOD3 TMPO TMX1 TNPO1 TNPO2 TOMM40 TOMM70 TOP1 TOP2A TOP2B TOR1A TP53I3 TP73 TPD52L2 TPI1 TPM1 TPM3 TPM4 TPR TPT1 TRAF2 TRAP1 TRAPPC3 TRH TRIM21 TRIM25 TRIM28 TRIM33 TRIM36 TRIP6 TRIT1 TRPM2 TRRAP TSC22D2 TSEN15 TSFM TSN TTLL12 TTN TUBA1C TUBA4A TUBAL3 TUBB TUBB1 TUBB2B TUBB3 TUBB4B TUBB6 TUFM TXN TXNRD1 U2AF2 UBA1 UBA2 UBA6 UBAP2L UBE2D1 UBE2H UBE2L3 UBE2N UBE2O UBE2T UBQLN1 UBR4 UBR5 UGDH UGGT1 UMPS UNC45A UPF1 UQCRC1 UQCRC2 UQCRFS1 UROD USP14 USP5 USP7 USP8 UTP20 VAPA VARS1 VBP1 VCL VCP VDAC1 VDAC2 VDAC3 VPS35 VPS45 WAPL WARS1 WASHC4 WDR1 WDR45B WDR73 WNT5B XPO1 XPO5 XPO7 XRCC5 XRCC6 YARS1 YBX1 YEATS4 YPEL4 YWHAB YWHAE YWHAG YWHAH YWHAQ YWHAZ ZFAND5 ZFTRAF1 ZMPSTE24 ZNF2 ZNF326 ZNF395 ZNF410 ZNF473 ZNF496 ZNF548
Column: NIHMS621397-supplement-2.xlsx-Table_S1-Protein
Caption: exhibiting altered abundance in response to PI3K inhibition and/or PTEN knockdown are listed in **Table S1**

Genes (1710): AAMDC AARS1 AATF ABCA1 ABCE1 ABCF1 ABCF2 ABHD2 ABHD5 ABHD6 ABI1 ACAD10 ACADVL ACAT1 ACAT2 ACD ACLY ACOT8 ACP3 ACP6 ACRV1 ACSBG2 ACSL3 ACSM3 ACTMAP ACTN1 ACTR10 ACTR1B ADAM17 ADAM2 ADAP1 ADARB1 ADCY1 ADCY3 ADD3 ADH5 ADISSP ADNP2 ADORA2B AGO3 AGPAT5 AHR AHSA1 AIMP1 AIMP2 AJAP1 AK2 AKAP1 AKIRIN1 AKR7A2 ALDH1B1 ALDH3A2 ALDH6A1 ALDH7A1 ALDH9A1 ALG5 ALK ALLC AMACR AMD1 ANAPC13 ANAPC5 ANK1 ANKFY1 ANKRA2 ANKRD10 ANKRD11 ANKRD12 ANKRD36B ANKRD49 ANO10 ANP32A ANP32E ANXA3 AP2B1 AP2M1 AP5S1 APAF1 APOBEC3B APTX ARB2A ARCN1 ARF1 ARF4 ARF6 ARFIP2 ARHGAP25 ARHGAP29 ARHGAP32 ARHGAP45 ARHGDIA ARHGEF5 ARHGEF7 ARID4A ARID5B ARL1 ARL4C ARMCX3 ARPC5 ARPC5L ARTN ASCC2 ASH2L ASNS ASPH ASPM ASXL1 ATF7IP ATG101 ATG13 ATG2B ATG3 ATG4A ATG4B ATM ATP13A3 ATP1B1 ATP2A2 ATP5MJ ATP6V0A2 ATP6V0B ATP6V0C ATP6V1C1 ATP6V1D ATXN3 AUH AUNIP AVL9 AVP B4GALT5 BACH1 BAG1 BAG2 BAG5 BAG6 BAHCC1 BAZ2B BBC3 BBLN BBOF1 BBS1 BCAS2 BCKDHA BCL6 BCLAF1 BCS1L BHLHE40 BICRAL BIK BLCAP BLM BMERB1 BNIP1 BNIP3L BOLA1 BORA BPTF BRD3 BRD8 BRMS1 BRWD1 BSDC1 BTG1 BTG2 BTG3 BUB1 BUD23 BYSL C10orf95 C11orf24 C12orf43 C19orf53 C1orf50 C5orf22 CA12 CACYBP CALB2 CALCOCO1 CALHM2 CALM1 CALR CALU CAMK2N1 CAMSAP1 CAMSAP2 CAND1 CAPN9 CARD10 CARF CARHSP1 CARS1 CASP7 CAST CAVIN1 CBFB CBLB CBR1 CBS CBX7 CC2D1A CCDC28A CCDC47 CCDC59 CCDC7 CCDC85B CCDC86 CCHCR1 CCND3 CCNE1 CCNE2 CCNG1 CCNG2 CCNI CCNL1 CCPG1 CCT2 CCT3 CCT4 CCT5 CCT6A CCT6B CCT7 CD1C CD248 CD4 CD55 CD59 CD99 CDC14A CDC25C CDC37 CDC5L CDC6 CDCA3 CDK10 CDK12 CDK19 CDK5RAP1 CDK9 CDKN1B CDKN3 CDON CDR2 CDT1 CEBPB CEBPG CELF1 CELSR3 CENPB CENPF CEP57 CEP68 CEP72 CETN3 CFAP298 CFB CFLAR CFP CHAC1 CHAF1A CHAF1B CHCHD3 CHD1 CHD3 CHD9 CHFR CHIC2 CHMP1B CHMP2B CHMP6 CHORDC1 CHRNA5 CHST11 CHUK CIAO1 CIAO2B CIAPIN1 CIRBP CIT CKAP4 CKLF CKS2 CLCC1 CLCN7 CLEC10A CLEC16A CLN5 CLOCK CMC2 CNIH1 CNNM2 CNNM3 CNOT2 CNOT8 CNTRL COA3 COA4 COA7 COL11A1 COL4A3 COPB1 COPS4 COPS8 COPZ2 COQ10B COQ8A CORO1A CORO1C CPNE1 CRABP2 CRBN CREB3L2 CREBL2 CREBZF CRELD2 CREM CRIPT CRTAP CRY1 CRYZL1 CSE1L CSF2 CSK CSNK1A1 CSNK2A2 CSRP1 CSRP2 CST3 CSTF2 CTCF CTDSP2 CTH CTNNBL1 CTNND1 CTPS1 CTSA CTSB CTSH CTSK CTTNBP2NL CUL1 CUL3 CUL4B CUL7 CWC25 CXCL13 CXXC4 CYB5A CYB5B CYLD CYP51A1 DAD1 DBI DBN1 DBP DCAF10 DCAF11 DCAF8 DCTN5 DCUN1D2 DCUN1D4 DDA1 DDB2 DDHD2 DDIT4 DDOST DDX10 DDX18 DDX19A DDX21 DDX24 DDX39A DDX3X DDX47 DDX5 DDX54 DDX56 DEFA5 DEGS1 DELE1 DENND4B DENND5A DENR DEPTOR DERL2 DESI1 DESI2 DEXI DFFA DHCR7 DHDDS DHX16 DHX30 DHX40 DHX58 DICER1 DIMT1 DIP2C DKC1 DLAT DLG4 DNAJA1 DNAJA3 DNAJB1 DNAJB6 DNAJC16 DNAJC2 DNAJC8 DNASE1 DNPH1 DNTTIP2 DOLK DPY19L4 DR1 DRAP1 DRG1 DTL DTNA DUSP11 DUSP2 DUSP3 DUSP6 DUT DYNLL1 DYNLT3 DYRK2 DZANK1 E2F3 EAF2 EAPP EBP ECD ECI2 EDF1 EDNRA EEF1E1 EEIG1 EHD3 EHD4 EIF1AX EIF2AK1 EIF2AK3 EIF2B3 EIF2B4 EIF2S1 EIF2S2 EIF3B EIF3G EIF3J EIF4A3 EIF4E EIF4ENIF1 EIF5 EIF5B ELF2 ELK4 ELOA ELOVL5 ELOVL6 ELP5 EMC6 EMC7 EMC8 EMG1 EML1 ENDOD1 ENDOG ENO2 ENOSF1 ENTREP1 EPB41L1 ERBB3 ERMAP ERP44 ESF1 ESPL1 ESR1 ESRRB ESS2 ETF1 ETHE1 ETNK1 ETS2 EVL EXOC1 EXOC4 EXOSC2 EXOSC4 F12 FADD FADS1 FAM120A FAM13B FAM149B1 FAM20B FAM3C FANCC FARSA FASTKD1 FASTKD2 FAXDC2 FBXL2 FBXO21 FBXO40 FDFT1 FEN1 FERRY3 FGD1 FHL1 FHL2 FHOD1 FIG4 FKBP14 FKBP1A FKBP4 FLAD1 FLCN FLRT3 FMOD FNDC3B FNTA FOSB FOSL1 FOXA1 FOXJ3 FOXN3 FOXO3 FRAT1 FRAT2 FRMD4A FRYL FTSJ1 FTSJ3 FUT4 FXR1 FXR2 FYCO1 FZD2 FZD4 FZD6 G3BP1 G3BP2 GAB1 GABBR2 GABPB2 GABRR1 GALE GAREM1 GARRE1 GAS1 GAS2L1 GATA3 GATAD1 GATAD2A GCC2 GCDH GCFC2 GCG GCH1 GCLM GDI1 GFOD1 GGA2 GGT1 GINS1 GJA1 GJB3 GLA GLB1 GLI2 GLIPR1 GLRX GLRX2 GLS GLT8D1 GLUD1 GLUL GLYR1 GMNN GMPS GNA11 GNA12 GNG5 GNL2 GNL3 GOLGA3 GOLGB1 GOLPH3L GORASP2 GOSR2 GOT1 GPBP1L1 GPN2 GPR137 GPR137B GPRC5A GRB10 GRB7 GREB1L GRIK2 GRN GRPEL1 GRSF1 GRWD1 GTF2A2 GTF2E2 GTF2H3 GTF3C1 GTF3C2 GTPBP4 GUSB GZMM H1-10 H1-2 H2AC14 H2AC25 H2AC6 H2AC8 H2AJ H2AX H2AZ2 H2BC11 H2BC12 H2BC12L H2BC21 H2BC5 H2BC9 H3C10 H3C7 H4C6 HACD2 HAGH HARS1 HAUS4 HAX1 HBP1 HCCS HCFC2 HDAC2 HDAC5 HDAC6 HEATR1 HEATR3 HECA HELLS HEMK1 HERPUD1 HEXA HEXIM1 HFE HIF1A HIGD1A HILPDA HINFP HK2 HLA-B HMBOX1 HMG20B HMGB2 HMGCL HMGCR HMGCS1 HMGN4 HMMR HMOX1 HNF1A HNRNPA0 HNRNPA1 HNRNPAB HNRNPD HOMER1 HOXA1 HPCAL1 HPRT1 HRAS HSD17B11 HSP90AA1 HSP90AB1 HSPA14 HSPA1A HSPA1B HSPA2 HSPA4 HSPA4L HSPA5 HSPA6 HSPA8 HSPB8 HSPD1 HSPH1 HYOU1 HYPK IARS1 ICA1 ICAM3 ICMT ID2 IDH1 IDH3A IDH3B IDI1 IDS IER3 IFI16 IFIT5 IFRD1 IFT57 IGBP1 IGF1R IGSF3 IKBKB IKZF3 IL23A ILRUN IMP3 IMPA1 ING4 INPP4B INPP5A INSIG1 INTS5 INTS8 IPO7 IRF1 IRF3 IRS2 IRX5 ISCU ISG20L2 ISOC2 ITCH ITGA2B ITGAE ITGB1BP1 ITSN1 ITSN2 JMJD6 JPT1 JRK JUND KANK1 KAT5 KAT6B KATNA1 KBTBD2 KCNAB1 KCNMB4 KCTD2 KCTD5 KDELR2 KDELR3 KDM3A KDM3B KDM4A KDM4B KDM5B KDM8 KDR KDSR KHDC4 KHNYN KIAA1614 KIF13A KIF13B KIF18A KIF5C KIZ KL KLF2 KLF5 KLF7 KLHDC2 KLHDC3 KLHL22 KLHL24 KMT2A KMT5B KPNA1 KRR1 KRT10 KRT2 KRT81 LACTB2 LAD1 LAMA3 LAMP2 LARP1 LARP4 LAS1L LASP1 LDAF1 LDHA LDLR LEPR LEPROTL1 LETM1 LETMD1 LGALS8 LIG3 LILRB2 LIN7C LMNA LMO2 LMO3 LMO4 LPGAT1 LRIF1 LRIG1 LRP8 LRRC17 LRRC23 LRRC42 LRRC59 LSG1 LSM2 LSM5 LSS LYPLA2 MACROH2A2 MAD1L1 MADD MAEA MAFF MAML1 MAN1B1 MANF MAP1LC3B MAP3K3 MAP3K9 MAP7D1 MAPK1IP1L MAPK6 MAPK8IP2 MAPKAPK3 MAPRE1 MARCKSL1 MARF1 MAT2A MAT2B MAX MBD4 MBTPS1 MCAM MCFD2 MCM10 MCM3 MCM3AP MCM6 MCMBP ME1 MEAF6 MECP2 MED14 MED23 MED27 MED8 METAP2 METTL25B METTL5 MFAP3L MFN2 MGAT2 MICA MICAL2 MICALL1 MICALL2 MICB MICU1 MINDY1 MINK1 MIS12 MKLN1 MKRN1 MKS1 MLEC MLLT10 MLLT11 MLX MMD MMUT MOB4 MOCS2 MORC4 MORF4L2 MOSPD2 MPZL1 MR1 MRPL15 MRPL18 MRPL19 MRPL3 MRPL39 MRPL46 MRPL58 MRPS11 MRPS12 MRPS17 MRTO4 MSH6 MSMO1 MST1 MSTO1 MSX1 MTAP MTCP1 MTHFSD MTMR2 MTMR6 MTO1 MTREX MTRR MTX2 MUC3B MUL1 MUTYH MVD MVK MXD1 MXD3 MXD4 MXI1 MYB MYBBP1A MYC MYCBP MYCL MYD88 MYDGF MYLIP MYO6 N4BP2L1 NAA15 NAA35 NAA50 NANOG NANS NAP1L2 NARS1 NAT10 NBN NCAPG2 NCK1 NCR3 NCS1 NDC80 NDRG1 NDST2 NDUFA10 NDUFAF4 NEDD9 NEK2 NEK7 NES NETO2 NFYB NFYC NGLY1 NIP7 NIPBL NISCH NMD3 NMNAT2 NOC3L NOL11 NOL3 NOL6 NOL7 NOLC1 NOP14 NOP16 NOP56 NPC2 NPLOC4 NQO2 NR2C2 NR2F2 NRAS NSDHL NSF NSUN5 NTSR1 NUCB2 NUDC NUDT18 NUDT2 NUDT6 NUFIP1 NUMA1 NUP153 NUP155 NUP58 NUP85 NUP88 NUP98 NUSAP1 NXF1 NXT1 OARD1 ODC1 OFD1 OGA OGFOD1 OGFOD2 OGT OPCML ORAI2 ORAI3 OSBP OSER1 OSTM1 P2RY2 P4HA1 PABPC4 PAFAH1B1 PAICS PAK4 PALLD PAM PAPOLA PARP2 PARP4 PARP6 PBX1 PBXIP1 PCMTD2 PCOLCE2 PCSK6 PDCD11 PDCD4 PDCD5 PDE6D PDGFD PDIA4 PDIA6 PDK2 PDLIM7 PDS5A PDSS1 PER2 PEX3 PEX7 PFDN1 PFDN2 PFKP PGLS PGM3 PHACTR2 PHC2 PHF10 PHF3 PHGDH PHLDA1 PHLDA2 PHTF2 PIGP PIGT PIK3CA PIK3CD PINK1 PIP4K2C PIPOX PITPNB PKP1 PLA2G3 PLAUR PLCB4 PLD1 PLEKHB2 PLIN2 PLK2 PLPBP PLPP3 PLXDC1 PLXNB1 PMAIP1 PMM1 PMM2 PNISR PNN PNPLA2 PNRC1 POFUT2 POGK POGZ POLA2 POLD4 POLE2 POLE3 POLQ POLR2B POLR2E POLR2F POLR2K POLR3G POLR3K POP5 POP7 POPDC3 POR PPAN PPCDC PPFIA1 PPIC PPID PPIF PPM1A PPM1D PPM1H PPME1 PPOX PPP1R13L PPP1R14D PPP1R8 PPP2CA PPP2CB PPP2R1B PPP2R2B PPP3CB PPP6C PPP6R3 PPRC1 PRDM2 PRDX3 PREB PREPL PRKAB2 PRKACB PRKAG2 PRKAR2A PRMT1 PRMT2 PRMT3 PRNP PRORP PRPF4 PRPS1 PRPSAP2 PRR13 PRR4 PRSS8 PRUNE1 PSEN1 PSMA3 PSMA6 PSMC1 PSMC2 PSMC5 PSMD11 PSMD12 PSMD14 PSME3 PSME4 PSMG1 PSPH PSRC1 PTDSS1 PTP4A1 PTPN2 PTPRA PTPRF PTRH2 PTS PUF60 PUM1 PUM2 PUM3 PUS7 QKI QRSL1 R3HDM2 RAB14 RAB1A RAB29 RAB31 RAB33A RAB38 RAB5IF RAB8A RAD21 RAD50 RAD51C RAI14 RALGDS RANBP1 RANBP10 RANBP2 RAPGEF2 RASA1 RASSF3 RB1CC1 RBL2 RBM12 RBM25 RBM3 RBM38 RBM4B RBM5 RCAN1 RDH11 RECQL5 REEP5 RER1 RERE REST RETREG2 RETSAT RFC3 RFC5 RFX5 RGS10 RGS19 RIN2 RIOK2 RIOK3 RIOX2 RIPK4 RIPOR1 RMC1 RMND5A RNASEH1 RND1 RNF114 RNF13 RNF138 RNF186 RNF216 RNF25 RNF32 RNF4 RNF44 RNGTT RNMT RO60 RPE RPIA RPL36AL RPL39L RPN1 RPP21 RPP25 RPP40 RPS6KA5 RRBP1 RREB1 RRM2 RRN3 RRP1 RRP15 RRP1B RRP9 RRS1 RSBN1 RSRP1 RTN2 RUFY2 RXRB RYBP SAMD4A SAP30L SAR1A SAR1B SASH1 SCAF8 SCAMP1 SCAMP4 SCD SCYL3 SDC1 SDF2L1 SEC13 SEC23A SEC23B SEC23IP SEC24D SEC61A1 SEC61B SEH1L SELE SENP3 SENP5 SEPHS1 SEPHS2 SERBP1 SERINC1 SERINC3 SERP1 SERPINB1 SERTAD2 SESN1 SET SETD1B SETD3 SETD6 SETDB1 SF1 SF3B3 SF3B4 SFI1 SFN SFXN1 SGK1 SH2B2 SH3BGRL SHLD2 SHOC2 SHQ1 SHROOM2 SIAH2 SIDT1 SIDT2 SIGLEC8 SIRT1 SIRT6 SKAP2 SKP2 SLBP SLC13A1 SLC14A2 SLC15A1 SLC16A1 SLC16A3 SLC16A6 SLC16A7 SLC19A1 SLC1A1 SLC1A4 SLC1A5 SLC20A1 SLC24A1 SLC25A11 SLC25A15 SLC25A17 SLC25A32 SLC27A2 SLC29A1 SLC2A10 SLC2A6 SLC30A9 SLC31A1 SLC33A1 SLC35A5 SLC35B1 SLC35E2B SLC35E3 SLC35H1 SLC38A2 SLC38A6 SLC39A14 SLC3A2 SLC4A7 SLC52A2 SLC5A3 SLC7A1 SLC7A11 SLC7A5 SLC7A6 SMAD3 SMAD4 SMARCA2 SMARCA5 SMC5 SMCO4 SMOX SMPDL3A SNAPC3 SNRNP40 SNRPA1 SNRPD1 SNX1 SNX3 SNX5 SOX13 SOX4 SOX9 SPAG1 SPANXC SPATA2 SPATS2L SPCS3 SPOCK2 SPOP SPR SPRED2 SPSB3 SPTLC2 SPTSSA SQLE SRM SRP19 SRP72 SRPRB SRRM1 SRRT SRSF1 SRSF2 SRSF3 SRSF6 SRSF7 SS18L2 SSH1 SSR1 SSX2IP SSX3 ST3GAL1 ST6GALNAC2 STAG2 STAM2 STARD13 STARD7 STC1 STIP1 STK16 STK39 STON1 STRA6 SUB1 SUCLG2 SULT2B1 SUN2 SUPT16H SUPT6H SURF1 SVIL SWAP70 SYF2 SYNCRIP SYNJ2 SYNM SYP SYT17 TACO1 TAF11 TAF13 TAF2 TANK TARDBP TARS1 TATDN2 TBC1D10B TBC1D2B TBC1D4 TBC1D8 TBC1D9 TBL2 TCERG1 TCP1 TDG TDP1 TEAD4 TECR TES TESK2 TEX261 TFAM TFDP1 TFDP2 TFE3 TFPT TFRC TGM2 THAP7 THOC1 THRA THRB THUMPD1 TIA1 TIGAR TIMM17A TIMM44 TIMM8A TIMM8B TIPIN TIPRL TK2 TLE1 TLE3 TLN1 TMCO6 TMED2 TMED5 TMED7 TMEM109 TMEM121 TMEM14A TMEM187 TMEM230 TMEM243 TMEM260 TMEM33 TMEM41B TMEM43 TMEM70 TMEM87A TMEM94 TMEM97 TMPRSS2 TMX4 TNFAIP8 TNFRSF12A TNKS TNRC6B TNXB TOM1 TOMM40 TOP2A TOPBP1 TOR3A TP53 TPD52L1 TPD52L2 TPM1 TPP1 TPPP3 TPRKB TPSAB1 TRAF3 TRAK1 TRAK2 TRAPPC3 TRAPPC6A TRAPPC9 TREX1 TRIB1 TRIB3 TRIM13 TRIM24 TRIM33 TRIM66 TRIO TRIOBP TRIP10 TRIP12 TRIP6 TRIT1 TRMT1L TRMT61A TSG101 TSLIG3A TSPAN31 TSPY1 TSR1 TSTD2 TTC23 TTC27 TTC31 TTI2 TTK TUBA4A TUBB2A TUBB3 TUBB4B TUBB6 TUBG1 TXNDC15 TXNDC9 TXNIP TXNL1 TXNL4B TXNRD1 TXNRD3 TYW2 U2AF2 U2SURP UAP1 UBAC1 UBAP2L UBE2D2 UBE2D3 UBE2E1 UBE2G2 UBE2H UBE2J1 UBE2K UBE2L3 UBE2L6 UBE2M UBE2N UBE2V2 UBE3A UBR4 UBXN7 UCHL5 UCK2 UFD1 UGDH ULBP2 ULK1 UMPS UNKL URI1 USP14 USP2 USP22 USP3 USP33 USP39 UTP11 UTP14A UTP18 UTP3 VAPB VCL VCP VDAC2 VDAC3 VEGFA VEGFC VGLL4 VIPAS39 VKORC1 VOPP1 VPS11 VPS13B VPS26A VPS28 VPS4B VRK1 VRK3 WAC WARS1 WASF1 WASF3 WASHC4 WDR1 WDR19 WDR3 WDR37 WDR4 WDR43 WDR45B WDR46 WDR48 WDR59 WDR5B WDR74 WDR77 WDTC1 WEE1 WHR1 WIPF2 WIPI2 WNK1 WSB1 WWTR1 XPC XPNPEP1 XPO6 XPOT XYLB YARS1 YIPF3 YIPF5 YIPF6 YME1L1 YPEL1 YPEL5 YRDC YTHDC1 YTHDC2 YTHDF1 YTHDF3 YWHAZ ZBTB10 ZBTB44 ZC3H13 ZC3H4 ZCCHC10 ZDHHC24 ZDHHC6 ZDHHC7 ZEB1 ZFP36L2 ZFR2 ZFTRAF1 ZFX ZKSCAN1 ZMPSTE24 ZMYM4 ZMYM5 ZMYND10 ZNF134 ZNF143 ZNF146 ZNF202 ZNF224 ZNF266 ZNF268 ZNF277 ZNF302 ZNF33B ZNF410 ZNF500 ZNF510 ZNF512B ZNF516 ZNF593 ZNF606 ZNF638 ZNF688 ZNF706 ZNF75D ZNF787 ZNRD2 ZPR1 ZSCAN26 ZSCAN32 ZSCAN9 ZWILCH ZWINT ZYX
Column: NIHMS621397-supplement-3.xlsx-Table_S2-Gene_symbol
Caption: correlated with a PI3K activation score derived from an expression signature of 1,793 genes (**Table S2**)

Paper: PMC4387124
